Gene lists read by software from the paper's tables and supplementary files (Rummagene). Names were converted to human gene symbols, whatever the organism studied; row order is not kept.

Genes (54): FOXI3, CA9, CDX2, ZIC4, POTEF, SCGB3A1, CHRM1, MYT1, BPIFB2, LYPD8, KRT75, ACTL8, WT1, DMRT1, MAGEA3, KPLCE, TFF1, NXPE2, CASP14, ROS1, DMBT1, GTSE1, LRRC26, HOXB8, MMP13, PNLDC1, MAGEA11, VAX1, GPR50, GRIA2, BPIFB6, MUCL1, SLCO1A2, NTMT2, SOST, PIGR, SERPINA11, S100A7A, MAGEA1, SYT5, EFHB, TFF3, FOLR1, EN2, HOXB9, HS3ST5, GATA4, LCN1, SLC5A5, PTCHD3, ADAMTS20, IAPP, OBP2A, C6orf58
Column: 13402_2026_1272_MOESM2_ESM.xlsx-Table_S7-Table_S7_The_importance_scores_for_candidate_stemness_genes

Genes (151): PKNOX2, LRRC17, EDIL3, KCTD7, TNNI3, RAD54L, COL8A1, TCF21, KCNJ14, VGF, CDT1, PTX3, ANK2, MSRB3, PGCKA1, GLIS3, EPYC, PDGFRA, PRSS56, DCAF8L2, SPIRE2, GPRIN3, PCDHB4, WT1, GXYLT2, RUNX1T1, ANTXR1, KANK4, F12, MEOX2, EPOP, PLA2G2A, OR8H3, RNF183, CST9, GRB14, PTGER2, CDC25A, LIX1L, OR8H2, GAS1, FA2H, CIP2A, ONECUT2, NKX3-2, VCAN, ISM1, FNDC10, TBX5, BLID, SPAM1, RNF128, DMRTA2, BDH1, WDR18, SLCO4A1, HIC1, CORO2B, ACTC1, ITGB3, MS4A3, SLC17A4, RGS4, PCDH20, FAM216B, OR2L5, BNC2, SLC16A2, ANTXR2, PRR22, TAFA5, MMP16, CLC, KRTAP19-8, MXRA5, TMEM47, OGDHL, NAP1L3, MYOC, NTS, AGTR1, GPR85, MMP13, CBS, TNFRSF19, SFRP4, SOX2, RGS9BP, CYP1B1, DOK5, SEMA6D, GJA5, RNF150, OR5D14, CFH, LSM7, OR2J2, SPATA13, UBE2QL1, FOXD4L5, GUCA2B, FAM3D, NKX6-1, FAM171B, MMP10, PTGER3, SPON1, APOD, RAB26, C1QTNF3, IFNA7, METTL24, MRC1, PDZRN4, FNDC1, HEPH, TYRP1, PDGFRL, MXRA8, COLEC12, CYP26A1, LRRC15, RNASE10, ST8SIA2, KIT, MNX1, PDE10A, SERPINA11, HAS2, LGR5, SLC27A5, PAK5, FLNC, CRISPLD2, IRAK3, COL3A1, SLITRK6, GPC6, DDR2, SLC27A2, EVC, UNC5C, GREM1, SEMA3C, PRR19, P2RY13, PODN, OMD, PNCK, F13A1, FIBIN
Column: 13402_2026_1272_MOESM2_ESM.xlsx-Table_S9-Table_S9_The_top_271_differentially_expressed_genes_DEGs_of_the_heatmap_shown_in_Fig_2D

Genes (71): MAGEA11, CA9, SLC1A6, DMBT1, HOXB8, MMP3, FOLR1, OBP2A, SRARP, AGR3, GTSE1, GRIA2, POTEI, BPIFB2, CSAG1, NTMT2, ROS1, IAPP, SOST, VAX1, LCN1, MYT1, DMRT1, MAGEA3, CXCL5, S100A7A, GATA4, LYPD8, CHRM1, GPR50, HHIPL2, MUCL1, CYP1A1, C6orf58, POTEF, SYT5, CASP14, TRIM71, LRRC26, NXPE2, ACTL8, ZIC4, MAGEA1, FOXI3, EFHB, SERPINA11, KRT75, DUSP9, HOXB9, GP2, PNLDC1, CDX2, POTEJ, SLCO1A2, PTCHD3, TFF3, ADAMTS20, EN2, HS3ST5, BPIFB6, IBSP, WT1, TFF1, PIGR, SP8, KPLCE, MMP13, SLC5A5, HOXC12, MAGEA6, SCGB3A1
Column: 13402_2026_1272_MOESM2_ESM.xlsx-Table_S10-Table_S10_The_selected_top_100_differentially_expressed_genes_DEGs_identified_in_the_GSE53625

Paper: PMC13728032
